Gene lists read by software from the paper's tables and supplementary files (Rummagene). Names were converted to human gene symbols, whatever the organism studied; row order is not kept.

Genes (19): ALKBH5, APC, COL12A1, EGR1, ERBB2, FTO, GLS2, HNRNPA2B1, HNRNPL, HSD17B11, IFIT2, IGF2BP2, METTL14, METTL3, NOTCH1, TNFRSF1A, WTAP, YTHDC2, YTHDF1
Column: 11033_2023_Article_8575.nxml--m6A_regulators
Caption: bind to the specific FTO site [85]. R-2-hydroxyglutarate (R-2HG), produced by mutant isocitrate dehydrogenase **1**  The role of different m6A regulators in esophageal carcinomaWriterMETTL3APCGLS2SNHG3 and miR-186-5pIFIT2TNFR1miR-320bmiR-20a-5pNOTCH1EGR1COL12A1METTL14EraserFTOHSD17B11ERBB2LINC00022ALKBH5miR-193-3pmiR-194-2ReaderWTAPIGF2BP2IGF2BP2 and IGF2BP3YTHDF1-3YTHDF1HLA complex P5 (HCP5) and HK2YTHDC2HNRNPA2B1miR-17-92 clusterHNRNPL

Paper: PMC10520198
